Paper: PMC7994816
Source: Rummagene, which extracts columns of genes from supplementary tables. Genes are given as human symbols even where the study used another organism, and not in the table's order.

Column: 41598_2021_86311_MOESM3_ESM.xlsx-Sheet1-geng_name
Caption: were calculated using the 2− ΔΔCt method. The primers used are listed in Table **S3**  Supplementary Table S3
Genes (6): PRKG1, SOD1, APEX1, CAT, LOX, PPOX
